Gene lists read by software from the paper's tables and supplementary files (Rummagene). Names were converted to human gene symbols, whatever the organism studied; row order is not kept.

Genes (119): ACER2, ACVR2A, AKT3, ALDOC, ARHGAP42, ARIH1, ATL1, B3GNT5, BACH2, BCL9, BHLHE41, BNC1, BPNT1, BRAP, CAPN15, CCND2, CCNG1, CDCA4, CDH11, CDNF, CHST3, CORO7, CSK, CTHRC1, CXCL3, CYBRD1, CYP39A1, DDA1, DIPK1A, DNAJC9, DSN1, ELOC, ESR2, ETV5, FAHD1, FAM13B, FIGN, FN1, GABRP, GCNT4, GFAP, H2BC12, HNRNPF, HOXA10, HOXD3, ICA1L, IL17REL, IL6ST, IRS1, ITPR1, KIFC2, LDHB, LRP1B, MAL2, MAP2, MATN3, MCC, MFGE8, MGRN1, MPPED2, MRTFB, MXI1, NLGN4X, NOVA1, NRBP1, NTF3, OSR1, P4HB, PABPN1, PAX6, PDRG1, PHACTR2, PJA2, PNRC1, PRKX, PSAT1, RAB26, RAB30, RAB31, RAB5IF, RAN, RCAN1, RGMA, RND3, RRAGD, SATB1, SEC24B, SERPINH1, SETD7, SFXN1, SKI, SLC24A2, SLC2A12, SLC7A5, SMAD4, SMOC1, SNRPD1, SOD2, SORBS2, SPATS2, SSBP2, STRBP, SYNGR3, SYT1, TBC1D15, TCF7L1, TLE3, TRIM2, TRIM59, TUBA1B, UBE2I, UBE2Q1, VSIR, WIF1, ZCCHC2, ZDHHC15, ZNF426, ZNF502, ZNF608
Column: mmc2.xlsx-mRNA0_8_miRNA0_8_MTIs0_9-CDCA4
Caption: miRNA and the mRNA are <0.8. There are 136 MTIs satisfying the above conditions (**Table S2**)  Table S2. Prediction Accuracy and Identified Signals Based on BRCA DataSheet1 in Table S2 records the predictive accuracy of 155,044 MTIs, 1,046 miRNAs and 20,530 mRNA based on the expression data of BRCA. Sheet2 represents 136 MTIs with ACC>0.9 in the miRNA-mRNA join space while the corresponding marginal ACC of both the miRNA are the mRNA are less than 0.8 in BRCA

Paper: PMC7056629
